Paper: PMC6881144
Source: Rummagene, which extracts columns of genes from supplementary tables. Genes are given as human symbols even where the study used another organism, and not in the table's order.

Column: elife-51481-fig5-figsupp1-data1.txt--Starting_population
Caption: changes in resistance profiles of the surviving populations (Supplementary file 1–Figure 5-supplementary tables 1-2, **Figure 5—figure supplement 1—source data 1**)  Dose-response curves data of surviving populations in the generalized experiment.The data is shown in Figure 5—figure supplement 1 and summarized in Figure 5. Optical density values were recorded after 12 hr of incubation at 37 °C
Genes (20): F9, CLIC1, KRT1, KRT3, KRT5, C12orf57, KRT4, GPANK1, F7, C5, C3, F8, F2, C9, C2, KRT10, C7, F10, F3, C6orf47
